Paper: PMC12678693
Source: Rummagene, which extracts columns of genes from supplementary tables. Genes are given as human symbols even where the study used another organism, and not in the table's order.

Column: JIPB-67-3123-s001.docx-2-
Genes (6): NUDT18, NUDT13, NUDT12, NUDT17, NUDT4, NUDT21

Column: JIPB-67-3123-s001.docx-8-Target_gene
Genes (7): NUDT18, NUDT17, NUDT12, NUDT16, NUDT4, NUDT21, NUDT13
